Paper: PMC7866115
Source: Rummagene, which extracts columns of genes from supplementary tables. Genes are given as human symbols even where the study used another organism, and not in the table's order.

Column: ijms-22-01134.nxml--Gene
Caption: to glyceraldehyde-3-phosphate dehydrogenase (GAPDH). Primer sequences were obtained from published literature as listed in **Table 1**  Forward and reverse primers for real-time PCRMMP-3COX-2MIP-2TNF-αCD163CCL18IL-10CD206GAPDH
Genes (7): CD163 MMP3 GAPDH PTGS2 CCL18 IL10 MRC1
